Paper: PMC11456618
Source: Rummagene, which extracts columns of genes from supplementary tables. Genes are given as human symbols even where the study used another organism, and not in the table's order.

Column: 41598_2024_Article_74261.nxml-Table_2-Gene_id; 41598_2024_Article_74261.nxml-Table_2-Gene_name
Genes (5): AMH, CTSK, HSF4, NEIL1, PDIA2

Column: 41598_2024_Article_74261.nxml-Table_3-Gene_id; 41598_2024_Article_74261.nxml-Table_3-Gene_name
Genes (7): ARRDC4, KMT2D, MACF1, NFAT5, REST, SPTBN1, TET3
